Paper: PMC12510324
Source: Rummagene, which extracts columns of genes from supplementary tables. Genes are given as human symbols even where the study used another organism, and not in the table's order.

Column: TID-23-151.nxml-Table_1-Exposure
Genes (23): AURKB, BAMBI, CLEC10A, DSP, HSPG2, LCN2, LDB2, NAPSA, OAF, PKIB, PLEKHH2, PPL, S100B, SEMA3C, TCN2, THBS1, TMEM45A, TNFAIP6, TNFRSF10D, TPPP3, TPSAB1, VEGFA, ZDHHC1

Column: TID-23-151-s1.pdf-17-PKIB
Genes (40): ACOD1, AURKB, CCL13, CFAP65, CLDN8, CLEC10A, CLEC4E, CYP2J2, DNAH12, DRD4, ERG, GPRC5A, INMT, ITGB6, KIF14, LUM, MAPK10, MT1G, MT1M, NPR3, PTCRA, PTPRB, RAMP3, RHOV, S100A14, SAXO2, SDR16C5, SFTPA1, SFTPB, SLC15A2, SPATA17, SPATA18, STAB1, TIMP3, TNFAIP6, TNFRSF9, TNFSF15, UBE2C, WDR93, ZDHHC1

Column: TID-23-151-s1.pdf-18-TEKT2
Genes (38): CD248, CD34, CFAP70, DLGAP5, DNAJC5B, DSP, DTX1, EFNB2, ELF3, ELN, ENPP2, FBLN2, FOXP3, GATA2, HCAR3, HDC, HES4, HSPG2, ICAM4, IGFBP5, LAMP3, LDB2, LRRC32, LTC4S, MECOM, NTRK1, PKMYT1, PLEKHH2, RAI14, RGS13, SEMA3C, SFTPA2, SIRPB1, TCIM, TMEM232, TNNT1, TNXB, TPPP3

Column: TID-23-151-s1.pdf-19-RSPH4A
Genes (36): ALPL, C4BPA, CCDC17, CENPA, CFAP73, CKAP2L, CLIC5, CNKSR3, DEFB1, DNAAF11, EHD2, EPCAM, GTSE1, IL3RA, ITIH5, JAM2, LCN2, LILRB4, LILRB5, MFAP4, MYLK, NPW, OAF, OLFML3, PDLIM3, PLK1, PPL, RAMP2, RRAD, SPDEF, TJP1, TMEM45A, TNFRSF4, VCAN, ZNF683, ZNF750

Column: TID-23-151-s1.pdf-20-AARD
Genes (39): AGRP, BAMBI, CDCA2, CDS1, CFAP221, CFP, CLEC3B, CNTD1, CTLA4, CTSK, DRC12, EGR4, EMILIN1, GPX3, HCK, IGFBP6, IL1A, KCNJ15, KIF20A, KIF2C, KRT8, MCAM, MCTP1, MET, MMRN1, MMRN2, MNS1, MSMB, MUC4, NAPSA, NRARP, PODN, PPIC, PRSS22, PTGS2, SDS, TACC2, TCN2, TF

Column: TID-23-151-s1.pdf-21-MITF
Genes (36): ABCA1, ANLN, APOC2, BCAM, BGN, C11orf96, C7, CAVIN1, CCL2, CDKN1C, CFAP144, CYP27A1, DDR2, DNAAF1, DNAH5, DUOX1, FABP3, FBXO27, HOATZ, IGSF10, KRT5, MACC1, MMP7, OSCP1, PDZK1IP1, PLAU, RHPN2, S100B, SAA2, SFTPC, SOX17, SPARC, TACSTD2, TPSAB1, TPSB2, TSPAN6

Column: TID-23-151-s1.pdf-22-IGHV4-59
Genes (24): AKAP12, BHLHE41, CLDN4, CPB2, CPM, CTSG, CXCL5, CXCL9, CYP4B1, FHAD1, JCAD, KRT18, LTF, MMP14, MSR1, PODXL, RSPH1, RSPO3, SNTN, SPAG17, STEAP4, THBS1, TSPAN1, VEGFA
